Paper: PMC12216936
Source: Rummagene, which extracts columns of genes from supplementary tables. Genes are given as human symbols even where the study used another organism, and not in the table's order.

Column: 41467_2025_60740_MOESM1_ESM.pdf-1-S19
Genes (5): FAU, RPS20, RPS25, HTR1E, RPS24
